Paper: PMC7504588
Source: Rummagene, which extracts columns of genes from supplementary tables. Genes are given as human symbols even where the study used another organism, and not in the table's order.

Column: molecules-25-03918.nxml--Concentration_pg_mL; molecules-25-03918.nxml--Concentration
Caption: cytokine stimulation profile was observed in the infected cocultures compared to the noninfected ones (**Table 3**)  Cytokine quantification after exposure of lymphocytes and L. infantum-infected macrophages to nucleotides (NTs), AHCC, and their combinations. Each value represents the mean +/− standard deviation for three replicates. * p < 0.05 versus the controlGM-CSFIFN-γIL-1αIL-1βIL-2IL-3IL-4IL-5IL-6IL-9IL-10IL-12IL-13IL-17TNF-αKCMCP-1M-CSFRANTESVEGF
Genes (13): IL3, VEGFA, CCL2, IL17A, IL4, IL2, CALCA, IL10, IL9, IL6, IL13, IL5, CCL5
